Paper: PMC7784683
Gene lists read by software from the paper's tables and supplementary files (Rummagene). Names were converted to human gene symbols, whatever the organism studied; row order is not kept.

Column: 41431_2020_681_MOESM6_ESM.xlsx-Suppl_doc_Table_1-Unnamed_1
Caption: To explore the overall gene expression differences between the **1**  Variable Lists collection V1-6 Supplemental document 1
Genes (120): ADGRG6 ALDH1A2 ALDH1A3 ALX1 ANXA8 ANXA8L1 AOX1 ARHGAP44 ASPHD1 ASTN1 ATP7B BARX1 BCHE BMP5 BNC1 C3 CARNS1 CFB CFI CGN CLDN1 CLDN11 CLDN15 CLIC3 COL12A1 COL4A4 COL8A1 CPA4 CXCL6 CYP39A1 DAPK1 DHRS9 DLG2 DMKN DMRT2 DNAJB1 DPYS DRC11 DSP EFEMP1 EMX2 ENPP5 EPS8L1 EYA1 EZR FGF9 FLRT2 FLRT3 FRAS1 GALNT9 GAS1 GRB7 GREM1 HAND2 HOXA10 HOXA13 HOXA5 HOXA9 HOXB2 HOXB5 HOXB7 HOXC9 HP IRX2 IRX5 ITLN1 ITLN2 KRT19 KRT8 LHX2 LHX8 LRRN2 LRRN4 LXN MARCHF3 MEIS1 MEIS2 MMP23B MSLN MST1 MUC16 NHERF1 NR2F1 NSG1 NTNG1 NTS OGN P4HTM PCSK5 PDPN PDZK1IP1 PKHD1L1 PTK7 PTN RARRES1 RASSF7 REC8 RHPN2 RNF39 ROR2 RSPO3 SEZ6L2 SLC39A8 SLC44A3 SLC4A3 SLPI SMOC2 SMTNL2 SULF1 SYT4 TBX15 TFAP2C TGM1 TIMP1 TNFSF14 TRO VIPR2 WNK4 WT1 ZIC4

Column: 41431_2020_681_MOESM6_ESM.xlsx-Suppl_doc_Table_2-Unnamed_1
Caption: To explore the overall gene expression differences between the **1**  Variable Lists collection V1-6 Supplemental document 1
Genes (256): AADACL2 ADAMTS3 ADGRG6 ADRM1 ALDH1A2 ALDH1A3 ALOX15 ANXA11 ANXA8 ANXA8L1 AOX1 ARHGAP18 ARHGAP44 ARL4D ASPHD1 ASTN1 ATP2B1 ATP7B AXIN2 B4GALT4 BCHE BDKRB1 BEX2 BIVM BNC1 BNC2 BTBD2 C1R C2 C3 CA9 CARHSP1 CARNS1 CCDC74B CCDC80 CD200 CDCP1 CDH3 CDK20 CFB CFI CGN CHCHD7 CLDN1 CLDN11 CLDN15 CLIC3 COL8A1 COLEC11 CPA4 CPT1C CTNNAL1 CXADR CXCL1 CXCL6 CYP21A2 CYP39A1 DAPK1 DCAF5 DCAF8 DCBLD2 DISP1 DLEC1 DLG2 DLGAP2 DLK2 DMKN DNAJC12 DNAJC22 DPYD DPYS DRC11 DSCAML1 DSP EFEMP1 EFHC1 EFNB3 ENPP5 EPHB6 EPS8L1 ERMP1 EZR FAM167A FBXL2 FBXO2 FGF9 FLRT2 FLRT3 FRAS1 FZD7 GALNT9 GAS1 GATA5 GATA6 GCNT1 GFPT2 GLT8D2 GRB7 GREM1 H2BC5 HABP4 HAND1 HAND2 HP HSD17B6 ID2 IGSF9 IPCEF1 IRX3 ISL1 ISM2 ITLN1 ITLN2 KCNK1 KCTD14 KCTD8 KLK10 KLK7 KRT19 KRT5 KRT7 KRT8 LAMB1 LAYN LRP2 LRRN2 LRRN4 LUM LXN MAN1C1 MARCHF3 MEGF6 MEIS1 MEIS2 MGARP MMP23B MSLN MST1 MST1R MUC16 NCKAP5 NEK11 NFKBIZ NHERF4 NKX2-3 NKX3-2 NPAS1 NRG4 NSG1 NTNG1 NUP93 OGN OSTC P4HA2 P4HTM PAMR1 PANX2 PAPPA PARL PDE1B PDE7B PDPN PDZK1IP1 PFKM PIEZO2 PKHD1L1 PLAAT4 PLCL2 PLEKHG3 PLLP PNMA2 PRG4 PROCR PRRX1 PTGDS PTGFRN PTK7 PTN PWWP2B RAB17 RARRES1 RASSF7 RBM3 RDH10 REC8 RERG RGS4 RHPN2 RIMBP2 RIPK4 RNF39 RNFT2 ROBO3 ROR2 RORC RPRM SCARA3 SCD5 SCG5 SCN2A SEMA3B SEMA5A SEZ6L2 SGK1 SGO2 SGPP2 SIX1 SLC12A8 SLC39A8 SLC44A3 SLC4A3 SLC7A4 SLPI SMOC2 SMPD3 SMPDL3B SMTNL2 SNAP91 SPANXA2 SPRR2F ST3GAL5 SULF1 SYN1 SYT4 TBX15 TCEAL2 TCEAL6 TCF21 TFAP2C TFPI2 TGM1 TIMP1 TLCD5 TMEM151A TMEM158 TMEM45A TMEM98 TMPRSS3 TNFSF14 TOR1AIP2 TPBG TRANK1 TRIM17 TRNP1 TRO TXNRD1 UPK1B USP19 VIPR2 VSIG2 WNK4 WNT2B WT1 WWC1 ZFPM2 ZNF334

Column: 41431_2020_681_MOESM6_ESM.xlsx-Suppl_doc_Table_3-Unnamed_1
Caption: To explore the overall gene expression differences between the **1**  Variable Lists collection V1-6 Supplemental document 1
Genes (66): ABTB2 AGTR1 ALX1 ANXA8 BARX1 BCHE BMP5 C3 CBL CFB CLDN1 CNOT1 COL12A1 COL4A4 COL4A5 CTNNAL1 DNAJB1 DNAJC12 DNALI1 EFEMP1 EGFLAM FLRT2 FMO3 FOXK2 FRAS1 GAREM1 GATA4 HAND2 HBM HOXA10 HOXA13 HOXA9 HOXB7 HOXC9 HOXD11 HP IRX2 IRX5 KRT19 KRT8 LACTB LGALS7 LGI4 LHX2 LHX8 LRRC2 MAP1LC3C MSLN MYLK NTS OGN P2RX1 PCSK5 PDK2 PDPN PTGFR RBMS1 RHPN2 ROR2 RSPO3 SEMA3B SLC39A8 SMAGP ST3GAL5 TIMP1 TRO

Column: 41431_2020_681_MOESM6_ESM.xlsx-Suppl_doc_Table_4-Unnamed_1
Caption: To explore the overall gene expression differences between the **1**  Variable Lists collection V1-6 Supplemental document 1
Genes (68): ALX1 ANKRD20A1 APEX1 ATP6AP2 B3GNT8 BRI3 CD44 CEACAM1 CIMAP1D CLSTN1 CLTA COP1 DCAF7 DHRS9 DNAJB1 DNAJC9 EBF2 EMX2 EPOR FMO3 FOXF2 GLB1 GPNMB HEXB HOXA5 HOXA9 HOXB7 HSPA1A HSPA1B IL13RA1 IRX2 IRX5 KCNJ8 LACTB LCMT1 LIX1L LRRCC1 MED6 MFAP2 MITF MYO1D NFASC NIF3L1 NPC2 NR2F1 OTULINL PARL PCDH12 PCYT2 PLXNA1 PNLIPRP3 POMGNT1 PPL PRR16 RBMS1 RBMS3 RPUSD2 SEPTIN4 SF3B4 SLC6A15 SNRPE SNX2 SOD2 STMN2 TGFA ZIC4 ZMIZ1 ZNF654

Column: 41431_2020_681_MOESM6_ESM.xlsx-Suppl_doc_Table_5-Unnamed_1
Caption: To explore the overall gene expression differences between the **1**  Variable Lists collection V1-6 Supplemental document 1
Genes (37): ADGRB3 ALPK3 ARHGAP20 BARX1 CABLES1 CCN5 CD44 COL12A1 COL16A1 COL6A3 CTSK ECM1 EGFLAM EYA1 FGFBP1 FHOD1 GPC3 HHIP HOXB2 HOXB4 HOXB5 ITGB5 KCNIP2 LEPR LHX8 MAB21L2 MAPK10 MMP2 NR2F1 PAX9 PTGIR RBAK RGR THBS2 TMEM231 TSKU UBAC2

Column: 41431_2020_681_MOESM6_ESM.xlsx-Suppl_doc_Table_6-Unnamed_1
Caption: To explore the overall gene expression differences between the **1**  Variable Lists collection V1-6 Supplemental document 1
Genes (62): ABTB2 ALX3 AMY1B ANGPTL7 ASB8 BMP5 CDC16 CLTA CNOT4 COBL COCH COG3 CPAMD8 CR2 DNAJC25 DSE ECPAS EDA EEF1A1 FAM76B FHIP2A FOXL2 GNRH1 HOMER1 HOXA11 HOXA13 INTS10 KRT27 LEPR LHX2 LRFN5 MAL MATN2 MCM6 MICU1 MRPS25 MTSS1 MYOC NRN1 PCF11 PHACTR3 PITX1 PON3 PRAG1 PRP4K PTGER4 PTGFR RAD1 RNPC3 RTBDN SALL1 SCAF8 SLC22A1 STAB2 TBX4 TCEA3 TMEM237 TMEM50B VAPA VPS54 WDR35 ZNF438

Column: 41431_2020_681_MOESM6_ESM.xlsx-Suppl_doc_Table_7-Unnamed_1
Caption: To explore the overall gene expression differences between the **1**  Variable Lists collection V1-6 Supplemental document 1
Genes (207): AASDH ABCB1 ABCC9 ACYP1 ADM AGAP6 ALDH1A3 AMPD1 ANAPC4 ANGEL2 ANGPTL4 ANKRD12 ANXA8 ANXA8L1 APOB ARF1 ARID1A ASF1A BABAM2 BCAR1 BLK BRI3 CAPRIN2 CBR4 CCDC127 CCL21 CCRL2 CD19 CD22 CD24 CD276 CD79A CD79B CDAN1 CDC16 CDC25B CEP44 CHRNB3 CLDN23 CLK2 CLTA CNOT1 CNOT6 COL12A1 COL4A3 COL6A2 COQ10A CPT1B CPXM1 CSTF3 CTLA4 CYP2R1 CYTL1 DBNDD1 DIDO1 DLX5 DNA2 DNAJB1 DRAM1 DYNLRB1 DYRK3 EEF1B2 EEIG1 EIF4E2 ELOVL1 ENO3 FAAH2 FAM174A FAN1 FBXL16 FCSK GNG7 GPR68 GTPBP3 HDAC1 HNMT HOXA10 HOXA11 HOXA9 HOXB5 HOXB7 IER5L ITGB5 KHDC4 KIT KLF12 KLHL3 LAMTOR2 LIME1 LRRC14 LUC7L3 MAGEE1 MAL MAP3K1 MAP3K14 MDC1 MEA1 MED23 MIGA2 MRPS25 MRPS31 MTMR10 MTX3 MUC16 MYB MYBPC2 N4BP2L2 NFX1 NKTR NPHP4 NRP1 NSUN5 NTMT1 NTS NUP43 NUP58 NUPR1 NVL OFD1 OGA OGT OR4C12 OSGEP PAFAH1B2 PARD6G PDGFB PEX1 PKIA PLEKHB1 PLEKHG7 POGK PPP1R3E PPP1R3F PRIM2 PRKCH PRKCQ PRKCZ PRKRIP1 PRPF3 PRPF38A PSMD10 PTPRCAP RAB37 RABL2A RBM4B RCBTB1 RNGTT RNPC3 RPS6KB2 RTBDN SAMD10 SECISBP2 SEPTIN1 SERPING1 SGSM2 SH3RF1 SHISAL2A SIRPA SIRPG SLC25A14 SLC39A8 SLC6A1 SNAI2 SORCS1 SORL1 SPIN3 SRSF2 SRSF6 STAB2 STEAP1 STIM2 STK26 STMN3 SUGP2 SVEP1 TARDBP TCF21 TFPI2 TMEM178A TMEM200B TMOD4 TNFRSF13B TOP3B TRAF5 TRAM2 TRDMT1 TRIM33 TRMT11 TTC13 TTC9 UPF2 VAMP1 WDR33 WT1 XPO4 XRCC6 YTHDC2 ZDHHC4 ZDHHC6 ZNF248 ZNF302 ZNF605 ZNF692 ZNF789 ZNF816 ZNF84 ZRANB2

Column: 41431_2020_681_MOESM6_ESM.xlsx-Suppl_doc_Table_8-Unnamed_1
Caption: To explore the overall gene expression differences between the **1**  Variable Lists collection V1-6 Supplemental document 1
Genes (89): ALLC ANTXR2 APEX2 APTX BRCA1 CA8 CCDC90B CD68 CLDN11 COL4A4 COL4A5 CPB1 CPE CTNNAL1 CYP4Z1 DIAPH1 DYNLT1 DYNLT3 EPB41L3 EPSTI1 EXT2 FOCAD GATA4 GLB1L GLCE GMPR2 GPRASP2 GRHPR GSTA4 HBM HDHD5 HOXA5 HOXB5 HSPE1 HVCN1 ICOSLG ID1 IDS IGBP1 IL1R1 IRF6 ITGAV LDHB LETMD1 LPIN1 LRPPRC MALL MAPK7 MED14 MRPL45 MRPS21 MS4A2 MYADM N4BP2L2 NKIRAS1 NOL3 NRGN NUDT5 NUMB PARK7 PDP1 PDPK1 PLD6 PRICKLE2 PTCD2 PTN RBM38 RHAG RPL23A RRBP1 RSPO3 SDHA SDS SESN3 SFRP2 SIM2 SKAP2 SLC25A14 ST3GAL4 STARD13 STOX2 SVEP1 TAF12 TMEM108 TMEM208 TRIM10 UGP2 VIRMA ZFYVE26

Column: 41431_2020_681_MOESM6_ESM.xlsx-Gene_Lists_for_GOrilla_p_0_001-Unnamed_3
Caption: To explore the overall gene expression differences between the **1**  Variable Lists collection V1-6 Supplemental document 1
Genes (82): ABAT ABCC2 ACOT1 ADGRB3 ADGRG2 AIFM1 ARHGAP20 ARHGAP31 ARL4A BARX1 CA3 CABLES1 CCDC136 CITED1 CPA1 CTH DDX19B DHRS4 DIO2 DLX1 DUSP6 EEPD1 EGFLAM ESR2 EYA1 EYA4 FGF10 FHOD3 FOXL2 FYN FZD5 GYS1 HCAR3 HCCS HHIP HNMT HOXA2 HOXB2 HSD17B10 KCNIP2 KLB KLHDC9 LEPR LHX8 MAB21L2 MAGI3 MAP1LC3C MEST NPR3 NTRK2 OASL OCLN OPRPN PCDHAC1 PDHA1 PHOSPHO2 PKP2 PLAAT5 PPARA RGR RGS22 RORB RSPO2 RTL9 RTN4 SCIN SIK2 SIX1 SIX2 SLC14A2 SLC25A25 SREBF1 STX11 TCP11 TGM2 TPO TTC38 UBAC2 ULK4 VPS13D ZNF3 ZNF664

Column: 41431_2020_681_MOESM6_ESM.xlsx-Gene_Lists_for_GOrilla_p_0_001-Unnamed_5
Caption: To explore the overall gene expression differences between the **1**  Variable Lists collection V1-6 Supplemental document 1
Genes (573): AASDH ABCC9 ACAP1 ACHE ACTR5 ACTR6 ADAM19 ADAM23 ADAM28 ADAMDEC1 ADAMTS6 ADAR ADM AFTPH AIM2 AKAP17A ALG6 AMDHD1 AMN1 AMPD1 AMPD3 ANG ANGEL2 ANGPTL2 ANGPTL4 ANKHD1 ANKRD12 ANKRD13A ANKRD2 ANKRD49 ANKRD55 ANO9 AP4B1 APOBEC3G ARGLU1 ARHGAP15 ARHGAP27 ARHGAP30 ARHGAP9 ARHGEF18 ARID1A ARID3B ASB3 ASB5 ASF1A ATG16L1 ATP13A1 ATP2A3 ATP6V1G2 BACH2 BATF BCAS4 BCL11A BCL11B BCOR BEND4 BLK BTAF1 BTLA CACNG6 CAPN12 CAPRIN1 CAPRIN2 CARD11 CARMIL2 CASQ1 CBFA2T2 CBR4 CC2D1B CCDC136 CCDC191 CCDC88B CCDC88C CCL19 CCL21 CCR2 CCR6 CCR7 CD19 CD1C CD2 CD22 CD24 CD27 CD36 CD37 CD3D CD3E CD3G CD40LG CD48 CD5 CD79A CD79B CDAN1 CDC25B CDC40 CDC42SE2 CDC7 CDK13 CDK5R1 CDKN1C CEBPB CEP112 CEP44 CERS2 CETP CHCHD7 CHN1 CLDN23 CLEC4G CLEC4M CLK4 CNOT1 CNOT6 CNTRL COCH CORO1A CPQ CPXM1 CR2 CRLF3 CSK CSTF3 CTLA4 CXCL13 CXCL5 CXCR5 CYFIP2 CYP11A1 CYP2R1 CYSLTR1 DBNDD1 DCK DDIT3 DEF6 DENND11 DENND2D DEPDC5 DERL3 DGKA DHRS3 DHX16 DIDO1 DIP2B DLX5 DNAJA3 DNAJB1 DNAJC10 DNHD1 DOCK10 DOCK8 DTL DUS2 DYRK3 E2F5 EDC4 EEIG1 EIF4E2 EMID1 EP400 EPHA1 ERP27 EXT1 FAM174A FAM24B FAN1 FANCD2 FBXO46 FCER2 FCHO1 FCRL3 FCSK FGF11 FIG4 FKBP3 FLI1 FNBP1 FNDC3B FOXP1 GAD1 GAPT GFPT1 GGA2 GHRL GIMAP7 GLS2 GNAI1 GNG7 GP1BA GPR132 GPR68 GPR83 GTF3C2 GTPBP3 GTSF1 GUCY2C HAUS5 HDAC1 HELQ HHEX HLA-DOA HLA-DOB HOXB7 HS3ST3A1 HVCN1 ICAM3 IER5L IKBKB IL16 IL21R IL2RG IL33 IL7 IL7R ILF3 INO80D INTS6L INTS8 IRF3 IRF5 ITGA8 ITGB5 ITGB7 ITPR1 JADE2 KBTBD11 KBTBD8 KCNH2 KCNIP3 KCNN4 KDM2B KDSR KEL KHDC4 KLF12 KLHL14 KLHL3 KLHL6 KNTC1 KRT17 L3MBTL2 LAMA4 LAMP3 LAPTM4A LAT LAT2 LBH LCK LEAP2 LEF1 LIFR LIG1 LILRA4 LIME1 LMAN2 LPXN LRCH4 LRRC14 LRRC56 LTB LUC7L3 LY9 LYL1 LYPD1 LZTS2 MAGEE1 MAL MAP3K1 MAP3K14 MAP4K1 MCM3 MDC1 MED14 MED23 MEI1 METAP1 METTL17 METTL3 MGST1 MICAL1 MIGA2 MITD1 MPPE1 MS4A1 MTMR10 MTMR4 MYB MYF6 N4BP2L2 NAAA NAPSA NCR3 NELFCD NENF NIBAN3 NIN NIPA1 NLRC3 NOSIP NRP1 NSMCE4A NSUN5 NTMT1 NTS NUAK2 NUP205 NUP210 NUP42 NUP43 NUP88 NUPR1 OFD1 OGFRL1 OGT OMG OR13A1 OSBPL3 OSGEP P2RY10 PABIR2 PAN3 PAOX PAQR8 PARD6G PARVA PASK PATL2 PBX4 PCED1B PCF11 PDE6G PDE7A PEX11B PFKFB2 PGBD2 PGGHG PIM2 PIP4K2A PKIA PLA2G4C PLAC8 PLCG2 PLCH2 PLCXD3 PLOD2 PLPP6 PLXDC2 PM20D1 PNMA3 PNN PNOC POLM POPDC2 POU2AF1 POU2F2 PPIC PPP1R3E PRAMEF9 PRCP PRICKLE2 PRIM1 PRKCB PRKCQ PRKCZ PROX1 PRP4K PRPF3 PRPF38A PRPSAP2 PRR22 PSD4 PTGDR PTGR1 PTPN22 PTPRCAP PVRIG PXDN PYGL R3HDM1 RAB37 RAB3IP RABGAP1L RALGPS1 RALGPS2 RANBP10 RAPGEF6 RASAL3 RASGRP2 RASSF2 RASSF5 RASSF9 RBMS3 RBP5 RCSD1 RELL2 REM2 REPS1 RFC4 RFWD3 RFX5 RGS14 RGS19 RIPK3 RMI1 RNASE4 RNASEH2B RNF216 RNF34 RNGTT RNPC3 RPS29 RPS6KA5 RSBN1 RSPH10B RUBCN RYR1 SAMD10 SASH3 SCAF11 SDC1 SECISBP2 SELL SENP7 SEPTIN1 SEPTIN6 SFI1 SFMBT1 SGSM1 SH3D19 SH3GLB1 SH3RF1 SH3YL1 SHISAL2A SIRPG SLAMF1 SLC12A4 SLC16A9 SLC23A2 SLC2A6 SLC30A1 SLC31A2 SLC38A1 SLC43A2 SLC43A3 SLC6A16 SLCO5A1 SLTM SLX4 SMARCC2 SMG1 SNAI2 SNRPA1 SOAT2 SP110 SP4 SPG11 SPIB SPIN3 SPIN4 SPOCK2 SRPX2 SS18L2 STAB2 STAG3 STAP1 STIM2 STK4 STRBP STRC SUGP2 SVEP1 SYNPO2L SYTL1 TARBP1 TARDBP TBC1D10C TBX1 TCEAL9 TCF7 TESPA1 TFEB TGFA THBS2 TIGD7 TIGIT TJP2 TLE4 TLR10 TLR7 TLR9 TMEM140 TMEM154 TMEM156 TMEM50B TMEM80 TMOD4 TNFRSF13B TNFRSF17 TNNI2 TOPBP1 TOX2 TPD52 TRAF1 TRAF3IP3 TRAF5 TRAPPC2 TRDMT1 TRIM33 TRIM39 TSEN54 TSPAN7 TSPOAP1 TSTD1 TTC13 TTC32 TUBA4A TUT4 UBASH3A UBD UBP1 USP48 VAMP1 VANGL2 VAV1 VAV3 VPREB3 VPS33B WDFY4 WDR33 WDSUB1 WHRN XPO4 YTHDC2 ZAP70 ZBTB24 ZBTB33 ZBTB40 ZCCHC7 ZDHHC23 ZDHHC4 ZDHHC6 ZFC3H1 ZNF107 ZNF142 ZNF211 ZNF248 ZNF266 ZNF274 ZNF296 ZNF30 ZNF318 ZNF358 ZNF385B ZNF430 ZNF439 ZNF493 ZNF512 ZNF518A ZNF559 ZNF586 ZNF589 ZNF605 ZNF671 ZNF681 ZNF700 ZNF75D ZNF76 ZNF789 ZNF816 ZNF831 ZNF84 ZSCAN16

Column: 41431_2020_681_MOESM6_ESM.xlsx-Gene_Lists_for_GOrilla_p_0_001-Unnamed_7
Caption: To explore the overall gene expression differences between the **1**  Variable Lists collection V1-6 Supplemental document 1
Genes (37): ASPM BDKRB1 BRINP2 C1QL1 CDH6 CDON CTNNAL1 CXCL1 CXCL6 DIAPH3 DPP4 DSG3 FAM167A FRAS1 GALNT1 GJB2 GPR37 H2AC4 H2AC8 IL1A KCNK1 KCTD14 KRT7 NEO1 NFKBIZ NHERF1 PDZK1IP1 REG3G RPRD1B SERPINB2 SEZ6L2 SMPD3 SSX2IP TDO2 TPBG VTN WTAP

Column: 41431_2020_681_MOESM6_ESM.xlsx-Gene_Lists_for_GOrilla_p_0_001-Unnamed_9
Caption: To explore the overall gene expression differences between the **1**  Variable Lists collection V1-6 Supplemental document 1
Genes (16): CEACAM8 CKMT1B COL4A4 GATA4 PDIA2 PEBP1 PRKAA2 PTN RHAG RPS20 SLC10A7 SLC26A9 SLC34A2 SPTA1 TCN1 TRIM55

Column: 41431_2020_681_MOESM6_ESM.xlsx-Gene_Lists_for_GOrilla_p_0_001-Unnamed_11
Caption: To explore the overall gene expression differences between the **1**  Variable Lists collection V1-6 Supplemental document 1
Genes (100): ACTRT3 ADRA2A ALAS2 ALX1 ALX3 ANGPTL7 ANKRD13C APOBEC3A APPL2 BMP5 CAST CHST1 CIB2 CITED2 CMPK1 COL11A1 CX3CR1 CXCR1 CYP4F22 DAPL1 DHRS12 DKK1 DMC1 ECPAS EGR1 EPB41L4B EXOSC7 FOXP4 FYN GABRP GK5 GLYATL2 GRM2 GTF2IRD1 GYS2 HAUS7 HOMER1 HOXA10 HOXA13 ICA1L IDS IL17RE IL1R2 IL6R IRX5 KATNA1 KBTBD4 KIF1B KIF5C KIR2DS3 LEPR LHX2 LIN54 LOXL4 LRFN5 LRP1B LRRC39 MCM6 MMP25 NAV2 NMUR1 NOTCH2 NR2F1 NR4A2 NSFL1C NUDT3 PCSK1 PHACTR3 PIK3R1 PITX1 PLEKHF1 PRDM8 PROK2 PRR16 PTGER4 PTGFR RAD1 REEP2 SCAF8 SCARF2 SERP2 SIM1 SIRT1 SLC26A4 SLC6A15 SNRNP200 SOWAHA SPTBN4 SRGAP2B TAS2R50 TBX15 TBX4 TMEM237 TRIM58 UBR3 VAPA WAPL YTHDF2 ZNF200 ZNF438

Column: 41431_2020_681_MOESM6_ESM.xlsx-Gene_Lists_for_GOrilla_p_0_001-Unnamed_13
Caption: To explore the overall gene expression differences between the **1**  Variable Lists collection V1-6 Supplemental document 1
Genes (20): AKIRIN1 AMER2 AMPD3 APOBEC1 ATP8B1 CACNG1 CNTNAP4 ELK4 HJV MYBPC1 MYH1 MYL1 MYLK2 OR4D10 RND1 SELE TRIB1 TRIM63 UBE2E3 ZIC4

Column: 41431_2020_681_MOESM6_ESM.xlsx-Gene_Lists_for_GOrilla_p_0_001-Unnamed_15
Caption: To explore the overall gene expression differences between the **1**  Variable Lists collection V1-6 Supplemental document 1
Genes (173): ABTB1 ACOT6 AFM AGT AGXT AKAP12 ALB ALK ANKRD20A1 APEX1 ARHGEF10L ASAH1 BCL6B C5 CA2 CASZ1 CDH13 CDHR2 CEACAM1 CEPT1 CHAF1B CHODL CIMAP1D CNFN COQ2 CTNND1 DCBLD1 DENND2A DIAPH2 DLC1 DLL1 DNAJB1 DNAJB13 DPRX DSCAM EBF2 EPB41L4A EPG5 EPOR EYA2 EYS FAM151B FAM43A FARP1 FBXW8 FGB FGG FGL1 FOXD1 FREM2 FRMD3 FRMD5 FUT1 FZD7 FZD8 GBA2 GFUS GJB6 GLB1 GSC GSDMB GUCY1A2 HIGD1B HOXA3 HOXA6 HOXB6 HOXC9 HOXD4 HPS1 HPX HSPA1A HTR1E ICAM2 IGSF10 IGSF11 KALRN KCNMB4 KCNS2 KIF25 KLHDC7B KLHL38 LAT LBR LHX3 LMO3 LRRCC1 LY6K MAGI1 MAP2 MAP4 MAPK11 MCM7 MRFAP1L1 MUTYH MYO1B NANP NEK10 NFXL1 NLGN4X NOS2 ODF2L OR51E1 OR6V1 ORM1 OXA1L PABIR3 PALM2AKAP2 PARP16 PCDH10 PCDH12 PCYT2 PDC PDIA5 PEX2 PIK3R1 PLEKHG1 PML PNPLA7 PPFIBP1 PPIE PPL RBMS3 REN REP15 REPS2 RGL3 RGS12 RIMS4 RNASE13 RNF213 RUFY1 RUNX1T1 RUNX2 SCX SEPTIN4 SERPINB7 SHH SLC22A2 SLC35F2 SLCO3A1 SSX3 STARD4 STK32C TADA1 TBCD TCF15 TCN2 TES TFAP2A THSD7B TM4SF18 TMEM191B TMEM74 TNFRSF4 TP53TG3 TRIB3 TSHR TSPAN12 TSPAN14 TSPAN18 TTYH2 UCHL3 UGT2B17 UGT2B7 UTRN XPC ZBTB46 ZFP57 ZNF366 ZNF446 ZNF479 ZNF654 ZNF716

Column: 41431_2020_681_MOESM6_ESM.xlsx-Gene_Lists_for_GOrilla_p_0_001-Unnamed_17
Caption: To explore the overall gene expression differences between the **1**  Variable Lists collection V1-6 Supplemental document 1
Genes (17): ARHGAP28 CCDC102B CNTN1 DEFB103A GREM1 HINFP HOXB2 HOXB3 HOXB5 NKX2-3 PCP4 SACK1D SCGB2A2 SCRG1 SMOC2 TBX18 VIP

Column: 41431_2020_681_MOESM6_ESM.xlsx-Gene_Lists_for_GOrilla_p_0_001-Unnamed_19
Caption: To explore the overall gene expression differences between the **1**  Variable Lists collection V1-6 Supplemental document 1
Genes (353): AADACL2 ABCG4 ABHD12B ACSM3 ACVR2A ADGRG6 ADRB2 AGRN ALAS1 ALDH1A2 ALDH1A3 ALDH3B1 ALOX15 AMHR2 AMMECR1 ANXA8 ANXA8L1 ANXA9 AOX1 ARHGAP18 ARHGAP28 ARHGAP44 ARHGEF4 ARL4D ASPHD1 ASTN1 ATP7B AXIN2 B4GALT4 BBS1 BCHE BEX2 BEX3 BNC1 C1R C2 C3 CA11 CALCOCO1 CARD16 CARNS1 CBL CBLN3 CBX1 CCDC80 CCND2 CD200 CDCA7L CDCP1 CDH1 CDH3 CDK20 CDY1 CEBPG CFB CFI CGN CHPF CHST4 CLCF1 CLCNKA CLDN1 CLDN15 CLIC3 CMTM4 COL8A1 COLGALT2 CPA4 CXADR CXCL6 CYP20A1 CYP2J2 CYP39A1 DAPK1 DCBLD2 DECR2 DISP1 DLEC1 DLG2 DLGAP2 DMKN DMRT2 DNAJC22 DNALI1 DNTTIP2 DPYS DRC11 DRC12 DSCAML1 DSP DTX3 DUOX1 EFCAB6 EFEMP1 EMX2 ENPP5 EPHB6 EPS8L1 ERMP1 ETS1 EVC EVPL EXTL2 EZR FAM167A FAM25G FBXL2 FBXO2 FGF1 FGF18 FGF9 FLI1 FLRT2 FLRT3 FMOD FRAS1 FZD7 GALNT18 GALNT9 GAS1 GATA5 GCNT1 GFPT2 GJB2 GLDN GLT8D2 GRB7 H2BC5 H6PD HEG1 HHIP HMGB1 HP HPR HPRT1 HSD17B2 HSD17B6 IFI27L1 IFT38 IGSF9 IPCEF1 IRF4 IRX3 ISL1 ISM2 ITLN1 ITLN2 JARID2 KANK3 KCNA4 KCNT2 KCTD14 KCTD8 KIF21A KIF22 KLHL18 KLK10 KLK5 KLK7 KNDC1 KRT19 KRT5 KRT7 KRT8 KTN1 LAMB1 LRP2 LRRC36 LRRN2 LRRN4 LUM LXN LY6E LYPD6 LYST MAFK MAN1C1 MARCKSL1 MEIS1 MEIS2 MGARP MINDY1 MINDY4 MMP23B MPZL1 MSLN MST1 MUC16 MYLIP MYO5B NAPEPLD NCKAP5 NCOA6 NFATC2IP NGF NHERF1 NHERF4 NHSL3 NKIRAS2 NOVA1 NPAS1 NPY NR5A2 NRG4 NRN1 NSG1 NTNG1 NUFIP2 OBSL1 OGN OMD ORC2 OSR1 P4HA2 P4HTM PAH PAIP2 PANX2 PAPPA PAQR7 PATJ PCDHA1 PCDHB5 PCSK5 PDE7B PDZK1IP1 PELI2 PFKM PIK3R2 PKHD1L1 PLAAT4 PLLP PLXNB2 PPP1R8 PPP2R3C PREPL PRG4 PROCR PRR15 PTBP2 PTGFRN PTK2B PTK7 PTPN13 PTPRH PWWP3B RAB11FIP3 RAB17 RAB38 RAD51B RAET1G RARRES1 RARRES2 RASSF7 RBP1 RCAN2 RDH10 REC8 RERGL RGL1 RHPN2 RIMBP2 RIPK4 RNF182 RNF215 RNF39 ROBO3 ROR2 RORC RPRM SACK1H SALL2 SAMD11 SCARA3 SELENBP1 SEMA3B SEMA3C SEMA5A SEZ6L2 SFRP2 SFRP4 SGMS2 SGO2 SGPP2 SHANK3 SLC12A8 SLC22A5 SLC24A3 SLC28A3 SLC39A8 SLC44A3 SLC4A3 SLC4A4 SLC7A4 SLPI SMPDL3B SMTNL2 SNAPC3 SPANXA2 SPANXB1 SPRR2F STAP2 SULF1 SULT1A1 SULT1A2 SULT1A3 SULT1A4 SWAP70 SYN1 SYT15 SYT17 SYT4 TAFA3 TBX15 TFAP2C TFPI2 TGM1 TH THNSL1 TIMP1 TMEM132A TMEM151A TMEM98 TMPRSS3 TNFSF14 TPR TPRKB TRANK1 TRNP1 TRO TRPM3 TUFT1 TXNRD1 UPK1B VAT1L VIPR2 VSIG2 WFDC6 WHR1 WNK4 WNT2B WNT5A WT1 WWC1 ZBTB7C ZFPM2 ZMYND12 ZNF185 ZNF333 ZNF334 ZNF34 ZNF354A ZNF543

Column: 41431_2020_681_MOESM6_ESM.xlsx-Gene_Lists_for_GOrilla_p_0_001-Unnamed_21
Caption: To explore the overall gene expression differences between the **1**  Variable Lists collection V1-6 Supplemental document 1
Genes (7): CPA6 HFE IRX2 PAX8 PCDHA5 RET ZNF519

Column: 41431_2020_681_MOESM6_ESM.xlsx-Gene_Lists_for_GOrilla_p_0_001-Unnamed_23
Caption: To explore the overall gene expression differences between the **1**  Variable Lists collection V1-6 Supplemental document 1
Genes (16): ADAMTS13 CACNG8 CADM4 EXOC8 GGTLC1 KIF1A LHPP MPPE1 NEUROD6 NKX6-2 PLEKHB1 PRX SLC22A3 SORCS1 TMEM38A UQCRH

Column: 41431_2020_681_MOESM6_ESM.xlsx-Gene_Lists_for_GOrilla_p_0_001-Unnamed_27
Caption: To explore the overall gene expression differences between the **1**  Variable Lists collection V1-6 Supplemental document 1
Genes (96): AAGAB ALG14 ALG5 ANKRD34A APOM ASPRV1 ATOSB AURKA B3GNT4 CALML5 CCL22 CCT6B CDCA4 CENPA CENPN CHAF1A CHMP6 CLDND1 CLP1 CLTC COP1 CREM DCAF7 DDX28 DHRS9 EIF2S3 EMX2 EN1 EPX FAIM FANCI FEN1 FLG GAL GRXCR2 GSTO1 HPS6 HTR6 IDS KIF27 KRT14 KRTDAP LACTB LCE1B LCE2A LCE2B LCE2D LCE6A LGALS7 LIN54 LIX1L LRR1 LTK MADD MAGOHB MAPKAPK3 MED23 MED6 MICALL1 MOGAT2 NAE1 NDUFB9 NRBP1 NRCAM OXER1 PCDH7 PGA3 PGA5 PNLIPRP3 PSMG4 RARS1 RASL11B RHOA RPUSD1 RPUSD2 SBSN SEPHS2 SF3B5 SLC25A25 SLC25A32 SLC2A9 SLC6A15 SLITRK4 SNRPE SPRED1 SSBP1 STMN2 TDRKH TPMT TUBA1C TUBA3D ZNF207 ZNF469 ZNF629 ZSCAN26 ZZEF1

Column: 41431_2020_681_MOESM6_ESM.xlsx-Gene_Lists_for_GOrilla_p_0_001-Unnamed_29
Caption: To explore the overall gene expression differences between the **1**  Variable Lists collection V1-6 Supplemental document 1
Genes (90): ACP5 ALCAM ANKRD33 APH1B ARAP1 ARHGAP24 ARRB2 ATP6V1F B3GNT8 BCAS2 C1D CAMK2B CASP9 CD300A CD300LB CD68 CD86 CHMP1B CNTN3 COL22A1 CSF2RA CSGALNACT2 CTSD CXCL16 DHDH DHRS9 DUSP10 FBP1 FCGBP FMO3 FOXF2 FPR3 FTH1 GAA GK GNA13 GNA15 GRN HPS3 HRK HS3ST2 IFI30 IL1RN IQGAP2 ITGAX KCNJ5 LACTB LAMP1 LIPA LRRC25 MACROH2A1 MATK METRNL MPP1 MSR1 MYO5A NLRC4 NLRP3 OPN3 OXT P2RX4 PILRA PLA2G7 PLAUR PLD3 PMPCA RILPL2 SAMSN1 SASS6 SDS SLC16A10 SLC2A9 SLC39A11 SMS SPP1 ST14 STARD5 STMN1 SYT7 TBC1D8 TBXAS1 TESK2 TFIP11 TLR6 TLR8 TM4SF19 TMEM38B TREM2 TYROBP VMO1
